Source: Rummagene, which extracts columns of genes from supplementary tables. Genes are given as human symbols even where the study used another organism, and not in the table's order.

Genes (14): ASXL1 DVL1 KIDINS220 PKD1 SLC22A5 ABCD1 CSNK2A1 ACAN RRAS2 MYH2 GNAL RERE NR0B1 TBL1XR1
Column: v1.xml-Table_1-Gene

Paper: PMC13591918
